Paper: PMC10996726
Gene lists read by software from the paper's tables and supplementary files (Rummagene). Names were converted to human gene symbols, whatever the organism studied; row order is not kept.

Column: nihpp-2024.03.22.24304594v1.nxml-Table_1-Gene
Genes (47): FBN1 ZC4H2 ROBO3 DMD PIEZO2 CHN1 HDAC8 ZNF462 ECEL1 ODAD2 PTPN11 MED13 ARMC9 KIAA0586 KIFBP CEP83 COL25A1 TGFB2 TUBB3 PHOX2B MAFB ACTB TWIST1 PHOX2A FOXG1 CDK13 BBS1 CHRNE TUBA1A KIF21B KMT2D FOXL2 EBF3 TRPV4 TGFBR2 GJB2 RYR1 POGZ TUBA4A KIF21A TUBB6 SCN1A GCH1 FGD1 MACF1 SALL4 DYRK1A

Column: media-4.xlsx-Sheet1-Gene
Genes (78): MACF1 KMT2D KIFBP OLIG2 ACTR1B KIF21B PTPN11 TUBA1B TUBB6 TRPV4 FOXG1 NES OTUD6B DMD CDK13 TUBA1A CTNNA1 FLNA CHN1 ECEL1 ARX PHOX2B TWIST1 KIF21A TGFBR2 TUBB3 GNAS MCM3AP WDR5 ACTB KLB TUBB4A DYRK1A SALL4 MPZ ZNF462 SCN1A FOXL2 FER MAFB TUBB ODAD2 CDC42BPB CEP83 CHRNE CHD7 WDR37 COL25A1 FGF21 TUBA3E KIAA0586 ARMC9 EBF3 POGZ TUBA8 FRMD4B GJB2 ROBO3 PHOX2A SLC12A5 HRAS ZC4H2 MED13 HNRNPK BBS1 TUBA4A SEMA3F FBN1 KIF5C TOGARAM1 RYR1 PIEZO2 OPA1 MYH10 TGFB2 COL7A1 CUX1 FGD1

Column: media-5.xlsx-Sheet1-Gene
Genes (1991): NHSL1 CHMP4A ARHGEF26 GRID2IP MEGF11 WWP2 LAMC3 NCOR2 SBNO2 ABLIM1 ZNF787 PRKAR1B EPHB2 MVK PLOD2 HIPK2 GBA1 LHX3 TGFBR3 ARHGEF12 RUNX2 CENPF ADAM23 WNK1 WNK2 FCAR ATP6V0A4 GPC2 EPN2 INTS1 ACTL8 ZC4H2 FURIN CYP1B1 SLC39A4 VPS13A HDAC4 ITGA11 ACAD9 SPAST GFRA2 ISX GLMN NRXN3 PLXNA2 MYO9A PRDM16 TSC2 GSPT1 SLC2A11 ARNT2 PRKN C1orf226 ZC3H14 ARHGAP20 TUBA3E MYBBP1A KARS1 LAMC2 LFNG FOSL2 B3GALT6 E2F1 ANKFY1 RECK SYDE1 POMGNT1 SNPH ADAMTSL5 AARS1 PXDN TBX20 CDK12 ITGA10 ITGB4 TRAP1 ZNF341 RHOT2 CEP290 NOLC1 MMACHC MAP1S SH3BP4 ROBO4 UNC80 ADAM20 NRP1 ENO4 HSD17B2 MYH10 GDPD5 SREBF2 LIN54 CHPF2 PREPL AAK1 PIGU CDH6 IKBKB FASN DLAT HDAC8 AP1G2 PIGQ MLXIPL TRIM67 OPTN SLC16A3 PTPN23 GNAL CCNO CALM1 EPHA10 GDF1 PINK1 JUP FIG4 SF1 ATP12A RYR1 LAMB4 PARD6A VDR MYO18A FLI1 INCENP SERGEF PIK3C2A WDR11 MEX3B CNGA3 EPHB1 MLKL CLTCL1 AGAP2 PTPRJ LLGL1 COL6A2 CDC37 KISS1R CHD5 ATP6V0A1 RGS14 SYT8 TCF12 ADAMTS19 NR1I2 FLNA CNN1 SEMA5A RRP1 PTCH2 NUP205 REST ACLY TUFT1 CHD1 GTPBP4 NUP153 CEP63 GPR158 SLC12A5 DOCK5 KNDC1 PSD RAX LPIN3 RPL3 KCNQ3 FADD PHOX2B RLBP1 POLE GAK CDK10 RINL PALS1 ST8SIA6 DMAC2L DAAM1 PCNT NEO1 PROS1 ZNF619 LTBP3 ATAD3A HCN3 MAGEL2 VHL TNR SSH1 TKTL2 DENND1C CEP41 CRIM1 ASPHD2 ATP2A2 HELT PSD4 CFAP53 ALOX15 TIAM1 KATNAL2 MPDZ ADAMTS2 SUFU TRPV4 PLCG1 POU4F1 DSCAM SCN1A GOSR2 HECTD1 RIC8A PIEZO2 SNAPC1 PATZ1 SALL1 LRBA GRIN2D PLXNC1 ARHGEF1 AP1G1 DGKE INTS11 MIB1 NCAPD2 DNM2 FOXQ1 KIF21A FRAS1 STX1A PCDH15 HGS KIAA1755 PCF11 CDH3 ATR GGA1 GPER1 KIRREL1 GLI1 MATR3 ATP1B3 SETD5 EGR4 SHISAL1 VAV3 GLI3 ADAM33 ARRDC1 ZFP42 IRX4 GOLGA2 COL4A3 WDR19 ADAMTS17 NOP58 TRIM75 KIF1A RANBP6 POLR1C ECEL1 SORCS2 WEE1 ACACB PIGC TRIM36 PLOD1 WDR91 COL8A2 AKR1B1 SP5 GDF9 GAS2L2 GON4L LMX1A ALX4 CCDC137 HAP1 MED1 UNC5C WWP1 SEMA4B CNTNAP4 CSNK2B TRIM31 ITPR1 KIF1C SARM1 STON1-GTF2A1L TIAM2 DLG1 FER ERRFI1 DYNC2H1 RANBP1 APAF1 XYLB CACNA2D3 ERBB4 LIG4 FREM1 UNC50 CFAP54 DCDC2 RCOR1 ACOT7 CPAP ACTR1B NOTCH4 HEATR5A DSG1 UTP15 TOP2A ANLN SENP7 MTA1 ATP1A4 LRP1 VAMP1 GBE1 INA ERBB3 ZC3H4 GRPEL2 PTK2 FREM2 PATJ SLX4 OPA1 NPBWR2 PPFIA4 CYB5R2 RIN1 RORA TNC RASA1 ARRB1 IRS1 CC2D1A DACH1 CAPN15 TUBB3 PLXNA4 CDHR2 SGPL1 GHR CYP4F2 BRPF3 PLA2G6 PIK3C2G REM2 ROBO2 ITGB8 TXNRD3 SPINK5 DBX1 TAGLN2 NRBP2 SDC1 ADAMDEC1 SLC2A5 TBX18 TDP1 PEX7 CACNA1S CNTRL RAPH1 BBOX1 ADAM8 LIG1 EIF3F INPP5K EPN3 ITCH RGS12 LAMA5 GIT1 PRMT7 PLD2 ADRA2B ENTHD1 FARSA PRDM15 RTN3 CLCN2 SPAG17 NCOR1 NKX2-4 MAGI1 DBH MUSK ITPR3 ZNF398 FRYL PDE8B LRRN2 RAB27A CHEK2 TBX6 MAB21L4 UNK TMC7 NDUFS2 CBLB SLC25A46 BHLHE40 PCDH9 ST8SIA5 LARP6 EXOC3 FBXL4 REPIN1 SEC24C SEMA3F ADGRG3 DNAJC6 TBCE VAX2 OPRM1 ATP7B AATF CLCN6 POU4F2 GRSF1 FOXN4 STRA6 PIEZO1 NCKAP1L DVL3 TSC1 PPP1R12B LINGO2 IRX6 TBX4 FH LMTK1 PPP6R2 CEP104 FOXD3 CACNB1 MAP3K11 ADAMTS6 DMRTA1 NAT10 OR1E2 FOXE1 LRRC7 SLC5A3 DHX35 DDB1 CYP4F11 MMP1 KMT2D PYCR2 ASCC1 VARS1 KANK3 HEXA BRD3 STK33 UBAC1 RAB11FIP4 SFPQ POU3F2 LIPI CIT KAT2A ALDH1B1 MRTFA BMPR2 PAK4 USP14 MKKS IFT52 PDE6A BRD4 ENPP2 ASNS MYRF PRICKLE1 NLK ATP6V1B1 CDS2 UTP11 CLEC16A TRIM41 NKX1-1 TUBA8 APC2 ULK4 TTBK2 AURKB NRXN2 C5orf34 PKP4 LBX2 FOXF2 PPP6R3 RB1CC1 RPL22L1 HK2 TBC1D23 EPX TNFRSF19 TNFAIP2 CMTM8 SUCLG2 BBS2 MAGI2 RELN WASF1 GRM1 UTP14C EIF4G3 CHRNA1 PLEKHH2 CALML4 PPARGC1A TTLL6 NFYC THBS1 MBD5 ECPAS DOC2A HOXA2 GXYLT1 EIF3G SEMA4F COPG2 MPP3 LBR TNXB USP42 ADGRG5 VCAN SMARCC2 ARID3C ZNF335 PLEKHG5 PTPRS CROCC2 SIPA1L2 TCOF1 TRIP4 MAP3K12 GRHL1 EPHA5 FMO5 UGT2B11 WFS1 ADAMTS10 PTPRH TP53 CHRNB4 GLB1 KRI1 DRGX TLN1 LATS1 TAL1 ROS1 MAP6 ETV1 PER3 RPAP3 EPC1 FSTL4 VARS2 DNMT3A ARHGEF7 MMP10 MYPN VRTN CMTM7 EPC2 SLC17A6 DENND4C KAT14 PTPRZ1 KCNAB1 ZNF503 NCKIPSD AK8 SLC26A1 ITPR2 VAX1 ATP1A2 ADAMTS15 ARHGEF15 CDKN1C PCLO CNOT1 TRPM8 PNKD IARS1 MMP14 NTN1 COL6A5 TMOD4 RBM15 MCM3AP NFE2L1 CPSF4 CD36 DRC4 CCDC85C ADAMTS13 ARNT VSIG10L2 SPTBN4 CIAO1 ADCY8 KLC1 BFSP1 FMNL1 ATP2A3 SH3PXD2B MCU PFAS LMNB2 ZNF385C ERC1 RRP1B EFR3B ADGRL1 MTCH1 CTNNA1 ZNF423 DNASE1L2 ZIC4 ADAMTS5 IGSF9B TOP3B KIF1B NOL10 INSYN1 KCNMA1 CHN1 ARFGEF1 FGFR4 SVOPL G2E3 NUBP2 PRRC2B CELSR3 EZR B4GALT4 ASTL POU2F2 DBF4B KIF17 BLTP1 ABLIM3 GRIA1 NR2F6 NSMAF THAP11 TET1 BNC2 SNX18 ATG9B FASTKD5 VWA2 SYNE2 RBL1 CSTF2T CES3 DGKD PIGS PTBP1 UVRAG NEURL1 ARHGAP30 WLS GTF2H1 ERBB2 CARS2 DSP SULF1 FOXL2 YBX3 WASHC3 SELE ATP4A DNAI2 BMPR1B TFAP2E NLE1 MYH9 TOP2B TSHR PGM2L1 NFASC MYO5B SLIT3 SULF2 SCUBE1 PAPLN CNGB1 KATNIP PEG3 COG3 FOXG1 TTC21B TRIP11 MYO3B COL4A2 KALRN CSRNP1 SCN4A GAPVD1 SRCIN1 NRG1 VWA1 VPS13C BCAR1 NOSTRIN CPLANE1 TIMM44 ZSCAN29 HOATZ MIGA2 PIP5K1C EIF3B XAB2 AP1S1 CASP9 LRP5 PDE11A RASGRF1 IGDCC3 MYH7 PTPRF SLC22A5 GALC CDC6 HEATR1 LRP6 NOP53 TCF4 IDUA SEMA3B KLF5 ADAMTS20 SNTB2 CUX1 MRPL24 AK9 SPEF2 CLN8 ZC3HAV1L ZBTB5 MCTP2 DZIP1L RSF1 MPZ KCNT1 FMO2 FLT4 NCAM1 CASP8 ALDH7A1 ACTB TCF3 VANGL1 ATXN1 FZD10 PDGFRB TTC7B DRD4 TENM4 SELL NCOA2 FCHSD1 RAB35 ARFGEF2 MX1 SMG9 NUS1 MVB12A RAF1 KCNH5 SLC22A23 CSNK2A3 UGT2B4 DPYSL4 SLC39A5 ZNF778 DHX38 SLC30A3 COL12A1 TUBB8 MDGA2 ATP6V1A HMX1 DLGAP2 INTS6 ZNF587B TLX2 ENAH PRDM13 NOC2L AP4E1 AGBL3 SLIT1 B4GALT2 COG6 COPA BLK NEFL ANAPC15 EIF2B3 KIF11 RARS2 SRCAP SH2D3C CHD4 TUBA1B BRDT AKAP1 XPO5 MECOM EXOSC3 HOXA1 CELSR1 CHRNE COL4A6 LRRK2 UTP3 TIMELESS COL15A1 HSF4 ATP8A1 TLE1 LTN1 COL27A1 BARX2 NUP93 RFX1 POLR3A NRDC SLC2A1 ADAM22 MET EFNA2 PKNOX1 FSCN2 KLF11 DPYSL5 CACNB2 PTPRU SRRM4 ANKRD35 PITX2 RBPJL WDR5 NUMA1 EXTL3 NDRG4 SERPINC1 ZNF875 CACNA1C GSAP FZD6 DLC1 GRIN2C GMPPB TRMT61A APC NTN5 CNOT3 BICC1 SALL4 CDC42BPB LAMB2 SPTBN2 ASPM CHKB MAZ SLC4A5 MYH13 NPAS3 DNAJC17 HAAO ENDOD1 SPNS2 KCNH6 AKAP10 MICAL1 MED23 SLC18A2 ARX APOE CHRNA2 EPHA8 RPS6KA1 BCO2 EGLN2 GJA9 NUMB FNDC3A SLC45A4 DPYSL2 RET ZNF404 PPM1N ARHGAP33 YBX2 ELMO1 BMP6 MADD CHL1 CEBPZ PODXL MMP24 ZFP36L2 WDFY4 TRAPPC9 SLCO1A2 HIVEP2 CACNA1E ADAM17 THPO MYO5A EPN1 PRMT3 TRIL HOXB6 SPAG6 FBXW7 TARS3 LIF RIC8B DRAXIN DDX56 FLRT2 SDC3 NECTIN1 EYA2 STRBP MAST1 PPP2R1A ZNF749 GALT TLN2 KCNK4 DPYS HYDIN EVL DVL2 GRM6 CTBP2 TTLL13 HSPG2 LUM BBS4 TAP1 THOP1 EPHA4 TBPL2 TGFB1 MBTD1 FAF2 ARSA GIPC3 CCDC88B LRRN1 STXBP5 ATRN CEP89 AGRN IREB2 DHX37 NUP54 ARID1A MFSD1 ZW10 ADGRB2 PRLR LAMB1 IRX2 ECHDC2 JAK3 CRYGC CACNA1A FUS AP3D1 FCGBP NOX5 RTN4 PARD3B SPOPL THSD7A EPDR1 FLCN MLXIP AGAP1 RIMBP2 CDH4 SCNN1A LDB2 LEPR INSRR RAB11FIP3 TRPV1 DTL UNC45B UGT3A1 PSMC6 IRS2 BSN RGL1 HOXB1 SNX33 NOP56 ACAP1 RUNDC1 CHRNA3 RACK1 SDCCAG8 ALDH3B1 BCO1 VPS18 MAP1B AHCTF1 DYRK1A CAV1 CNDP2 MYCN OLIG2 MARCKS SGSH EMC9 MUC4 EXOC4 AHI1 CMYA5 LIFR RNF19A EGLN1 SOX1 CLN3 CPEB2 PNPLA6 DPYSL3 COL4A4 NES UNC13A PPP1R9A SCN3A ARHGAP35 PPP6R1 PPP1R13L HEXB MYC TMEM44 FNBP1 KLK8 ZFR2 MCPH1 MSC GNPAT ENTPD1 LIMK2 SHANK3 GABRR1 DGKI DGCR8 ATAD3C MAP2K4 SLC12A3 CREB3L3 PCSK9 CNTN2 ADAM7 ZNF853 AHRR ZC3H18 ADGB DHTKD1 DHRS1 MYH15 DAGLB CREB3 ADAM11 CLIP2 DAAM2 CIMAP1A GLI2 VRK3 RANBP2 KIF21B DMXL2 CREBBP VANGL2 PSMC5 TARS2 FRMPD2 PROM2 POLD1 MYH4 TTC19 STOX2 JMJD6 GRIK5 DSG2 FICD RNF31 ATXN7L2 SCO2 HAPLN1 SCN7A MBP DAG1 MAP4K4 IGDCC4 MAP2K5 XBP1 SLC12A4 SYN2 SLC12A7 PLIN5 FBL TUBA4A BORA KIF5A ZNF613 FOXC1 CSNK1A1L ZEB1 TUBG2 SMC4 ZNF649 IFT54 COLGALT1 LLGL2 PLAU EPS8 LNX2 MRPL54 ARHGEF25 JAG2 FOXD4 DDX20 RBM15B BRSK2 IQSEC3 EPS15 EIF2AK2 LIG3 EHMT2 RGS4 SARS2 NEFH NPHS1 CYB561 MAP1A MTIF2 HARS2 ATP8B3 PHLDB2 EGR2 STARD13 SOX4 EPS8L2 NCLN PSAP EPHB4 GATA4 GEMIN2 EPB41L2 RXRA CASKIN1 UBR3 TUBA1A DVL1 DYNC1H1 IFT57 AFDN FN1 DIAPH3 GAS6 LGR6 TNFRSF1A TMEM67 CHAT RAB5C ADGRB1 ZNF165 DDX28 USP47 CASP12 LRGUK KIF2B STIM2 SPNS3 SREBF1 MFN2 COL19A1 NDUFV1 TCF7 STXBP2 FAT1 RIMS2 FLVCR2 SEMA6C MAFB WNT11 BBIP1 DMRT3 ADAMTS16 NPC1 DDX55 RHOJ CERS4 CLEC14A GJA8 EPHA6 UBE3B OPA3 DDX10 PGAP1 KIF26A TRIP10 POLRMT ELP1 TAF4 ALOX12 SSR2 EHD2 KHSRP KIRREL3 FOXJ1 NAALADL2 TUBB KNL1 INPPL1 HOXB2 CCT4 FMNL3 BUB1B CORO7 FKBP8 MCM3 NDUFA9 DCC NSRP1 SKIDA1 BHLHA15 PEX10 CAPN13 KIF23 SCRIB GLIS3 DHX33 SLC2A7 PLXNB1 SMG7 PABPC4L HR AAAS FZD9 SH3BP1 MYH8 BZW2 ITGA9 MGA NUP98 SLC4A10 CIC TP53BP2 NKX1-2 ZFHX2 CHD2 P2RY2 NFATC1 PYCR1 ROCK1 SLC7A6OS DMRTA2 FBN1 KLF2 GATA3 COG1 MORN4 KIAA1614 NACA KIT PRPF40A SGK3 NALCN FMO4 LIMA1 SP1 CDK13 BMP4 EXOC3L1 CAMSAP3 BOC EBF3 DAB2 ADAMTS18 ABCC4 DACT1 MEGF8 PTCH1 CRMP1 PPFIBP2 ADAM15 AGTR1 MFRP PLXNB2 HADHA UBTF CDH2 AP2A2 LYST CHD8 DST DYNC2LI1 SORT1 MTOR LRTM2 JHY RCOR2 DDX54 CGAS TENM3 BBS1 EVPL TTN MAN2B1 FDFT1 CABLES1 EEF1D PLEKHM2 ELAC2 ATG2A ADH4 GRIN2A AGBL2 PTPN11 LMNA ACTRT2 KCNN2 RCC1L CPXM1 EPHA2 ZKSCAN7 KCNS3 LAMA2 GPC1 RAB3GAP2 RIMS1 POLR1G GRID1 FOXD1 RREB1 ESPNL GLDC BMS1 AGAP4 CCDC88A ADAM30 KDM2B SCNN1D CCDC80 IFT172 EP300 GIT2 EFR3A MRPS18B HMGCS2 GRIK4 HCN1 KDM6B COL6A6 B3GAT3 PRSS12 ADAM32 SLBP ISL2 KAT6A TP73 TOR2A METTL25B ANKK1 DBNL ZNF391 CROCC PLXNA1 PDE4D CLCN7 NCOA6 AVIL WNT4 KAT5 LINGO1 SLC12A8 PLAGL2 TAGLN MITF KCNQ2 LEMD3 FSD1 SEZ6 PSD2 GGA3 GRN GSK3B BIN1 ITSN1 FRMD1 ZNF276 SCIN NPTX2 KIF20B SEMA6B RELA ZNF462 TBCD GCC2 HOXB3 ERMP1 HHEX ASPA EBF4 BCL11B KEL FLT3 SUSD2 ACAP3 SLC36A4 KMT2A DPP6 AHR FCHSD2 PDGFRA KCNS1 TKT SCN8A FZD8 ITGA2 ACTL9 ITGA3 RAPGEF2 TULP3 ADAM9 CDH8 ABCA8 NAT2 ALDH3A1 CNTF GAN NIPBL NLRP5 NEB MAD1L1 GYS1 WASHC5 SPON1 UNC13B GFI1 ATG7 GMDS PCSK4 CD28 SPTAN1 SPTBN5 UTP18 IGFALS TRIO NPC1L1 AKTIP TCEA3 RERE ITGA6 TWIST1 DNAAF2 STK35 NID1 SEC23IP PARP10 MME DCTN1 LRRC8A RASGEF1B TGFBR2 SP2 DOCK3 RAB3GAP1 AARS2 DNAH5 ABHD11 SGCE DPM3 TRAPPC8 OTOF ASB14 MEIS1 TLL2 SYNJ2 CTNND2 EPS8L1 GPT2 PHGDH ADAM18 PDCD6IP DIMT1 ZFAT WNK4 SNX14 DSG3 ARHGAP32 CDC42BPA EML2 DLL1 DLL3 OSMR TBX3 CHD3 MRPS5 CACNA1D FSD1L CAMK2B CD47 RFC1 EXT1 NEDD1 EYS MARK4 USP6NL UBQLN3 PMM2 NUMBL REXO1 BAX MTCL1 EXOC3L4 SCYL1 PCDH17 CFAP43 EPHB6 GDF6 VIT PLXND1 EXOSC10 SLC39A10 NRG3 UTRN DEPDC5 DHCR7 BCHE NBAS SEMA4D CACNA1I EGR1 PROKR2 BRAP LZTS1 DDX51 PES1 NRXN1 FGFR2 ZNF142 SIRT1 LIPH IST1 SFR1 FBLN2 BOP1 CTDP1 BAIAP2L2 PAPPA ODAD3 TUBB1 FOXN3 IGF2BP1 CCNP HSF2 NOTCH3 VEGFB TAF1B UNC5B REN TBX2 ADH6 KCNK5 TMEM41B ATXN7 SLCO1B3 GAB1 FSTL5 SNAP91 ZNF852 SETDB1 DUOX1 SKI MEGF6 CLIC6 AMBN MSN SPTB TBL3 IFT88 KIF14 SMARCC1 ATP11A LRRC53 SVOP CXCL12 NFATC3 DHX16 EFHC1 PAH SLC38A10 ITGA2B EFTUD2 PKP3 MON1B REC8 HOXC10 MAPK8IP2 BBS9 MED12L UNC5CL GIGYF2 NCAPG RICTOR ZNF644 TUBB6 MAN2C1 GABBR1 PHOX2A TRAF7 EPB41L4A CPE KIF5C FRY GPR37L1 GRM2 PCM1 SPNS1 CAMSAP1 ZNF83 GRIK1 MYBL2 NIBAN3 PLXNB3 DSC2 KIF15 DSCAML1 FNDC3B MAP3K1 MYH7B EPHA1 SEMA7A KIF6 SLC22A16 EPS8L3 FOXD2 SLC4A1AP BHLHE22 POLR2B MRPS2 SEC24A TGFB2 NGFR AKAP13 STX12 MYH14 IGF1R MED13 ARHGEF2 RAPGEF1 TCIRG1 ADSL ETV4 CLOCK PXDNL MYOCD CRYBG1 KRIT1 PHIP UNC5A CNKSR1 JAG1 RBBP6 COL11A2 CPZ NAV3 IL12RB2 AEBP2 FMO3 MMP27 TTLL3 ACTN4 MCOLN3 DENND1A RNF168 ATP6V1E2 SLC25A39 DISC1 PDZD7 NCAPH2 TAF15 UBA7 ADAMTSL2 SALL3 ADAMTS4 IRX1 ELL3 GFAP ADAMTSL4 RBM7 TPP1 UAP1L1 MST1R GUCY2D TMEM94 RYR2 ARHGEF11 CLMN ROBO3 TRPV6 KIFBP POLR1A ITGA5 PIK3C2B PCYT2 OGG1 ERC2 RIC1 SORBS2 PLA2G4A ZKSCAN2 TEX10 MIB2 PTPRK MTERF4 STX16 NCSTN HMGXB3 RPS2 NDST1 MCOLN1 MARK2 MAP4K5 PTCHD3 CEL KIDINS220 IKBKE SAMD11 MBD1 HRAS MYO1B ATP1B2 GBA2 EIF3A CHMP6 CNTNAP2 PEX1 PTPN13 PALLD AFG2A ELFN1 SRGAP3 OMP MACF1 ZNF497 FRZB ZSWIM6 ADORA1 TGIF1 CYP20A1 IKZF2 DLGAP1 EPB41L3 ODAD4 SEC23B MYCBP2 NOS3 ADAMTSL3 GABRD DSG4 GBX2 EXOC8 DUOX2 PABPC1L SCFD1 USP17L7 SUCO PNPLA7 ESCO2 BAIAP3 MAPK6 CP SLC12A2 CYFIP1 LETM1 VCP ITGAD VASN ACVRL1 CPB1 EPB41L1 CHADL ABL1 EBI3 SURF1 FGFR3 MYH1 ARRDC2 COX10 EPHA3 ITGA1 RNF213 SEMA6A ACTR5 EHBP1L1 CGNL1 TFIP11 ARHGAP17 CECR2 ACTRT3 ATP8B4 BUD13 CAPN12 SOD2 VPS39 CYP11A1 GDF10 PTPRD GCN1 MPO SLC26A4 KLF16 RIN2 CHD6 HEY1 USP6 MMP3 HTT ADAM19 GLRB MAPK8IP3 FCF1 GDF2 NDUFAF3 CUX2 BUD23 PPL TAF4B VPS11 E2F5 CFAP206 SGK1 PCNX2 CPA6 LGI4 LAMA1 SLC18A3 PRRT2 OTULIN INSM1 ATP6V0A2 SLC29A1 ARHGEF40 DYNC1I2 ADAMTS3 DAPK1 ATXN2L FIGNL1 LSG1 TOR1A SH3PXD2A VAMP8 TJP2 IKZF3 ANKLE1 NCKAP1 CRTAC1 RBL2 CPN2 HES6 PRC1 CCDC39 GBF1 IL23R ALK SS18L1 CARHSP1 RUSC2 VCL ADAM28 SREK1 SPTA1 SMTN PJA2 ABCB5 POFUT1 KCNN3 ARHGAP18 PITPNM2 SHANK1 NTN4 ITGA8 TUBB4A KCNV2 BRD2 BICD1 SH3TC2 CHRD SLC12A1 NOS1 ASIC3 NCAPG2 SLC35F5 APP CHD7 FOXC2 FBLL1 GRK3 MBOAT7 MOCOS PHACTR1 ACVR1C CDK5RAP2 ZNF646 COL13A1 MAPK12 AUTS2 TRPA1 EXOSC9 ADD2 PIKFYVE WNT7B CACNA2D2 ATAD3B PGM2 SEC24B UGT3A2 LRP4 CAPN1 TSHZ1 CDON ASAH1 UNC119B HNF1B AGAP3 DBR1 CASR CPXM2 UBAP1L LEMD2 DIAPH1 ADAMTS1 BFSP2 RSPH9 OR51E2 ABCB9 POLR3E DSC3 RER1 MYH6 PDE4A GRIN2B SMOC1 SRPK2 SLC20A2 GREB1L AURKC FRMD6 VPS28 GRK4 PIGN LMOD3 SMYD5 ADGRA2 PRIM2 COL23A1 USP4 PALD1 GNAS KCNK18 SLC17A9 PLOD3 ACE DPH1

Column: NIHPP2024.03.22.24304594v1-supplement-8.pdf-18-Unnamed_0
Genes (7): TUBB4A ROBO3 KIF21A MPZ ZNF462 MYH10 TGFBR2

Column: NIHPP2024.03.22.24304594v1-supplement-8.pdf-19-Unnamed_0
Genes (14): TUBB FGF21 SLC12A5 KIF5C KLB FER NES OLIG2 CUX1 ACTR1B SEMA3F ZNF462 CTNNA1 GNAS
